Source: Rummagene, which extracts columns of genes from supplementary tables. Genes are given as human symbols even where the study used another organism, and not in the table's order.

Genes (148): ARHGAP11A, ARHGAP11B, ARHGEF39, ASPM, ATAD5, AUNIP, AURKB, BLM, BRCA1, BRCA2, BRIP1, BUB1, BUB1B, CCDC138, CCDC150, CCNF, CDC25A, CDC6, CDCA2, CDCA5, CDCA8, CENPE, CENPF, CENPI, CENPO, CEP152, CEP78, CHAF1A, CHEK1, CHERP, CIT, CKAP2L, CKAP5, CLSPN, DAZAP1, DBF4B, DEPDC1B, DHX33, DHX9, DKC1, DNA2, DNMT1, DTL, E2F2, E2F7, EME1, ERCC6L, ESPL1, EXO1, FANCB, FANCD2, FANCI, FEN1, FNDC8, FOXM1, GTSE1, HASPIN, HELLS, HNRNPM, HROB, INCENP, IQGAP3, KHSRP, KIAA1958, KIF11, KIF14, KIF15, KIF18A, KIF18B, KIF22, KIF23, KIF4A, KIF4B, KIFC1, KLHL23, KNL1, KNTC1, KPNB1, LMNB1, LMNB2, MCM10, MCM4, MCM7, MCM8, MCM9, MMS22L, MPHOSPH9, MTBP, NCAPD2, NCAPG, NCAPG2, NCAPH, NUSAP1, ODF2, ORC1, PARP1, PELP1, PFAS, PLK1, PLK4, POLA1, POLE, POLQ, PRC1, PSMC3IP, PTBP1, RAD54B, RAD54L, RBL1, RBM14, RECQL4, RUMY1, SASS6, SFPQ, SGO1, SGO2, SKA3, SMC2, SMPD4, SNRPA, SOCS7, SPAG5, SRRT, SRSF1, SSRP1, TACC3, TADA2A, TBC1D31, TEDC2, TFAP4, TICRR, TIMELESS, TMEM201, TOP2A, TPX2, TRAIP, TROAP, TTK, UBE2O, URB2, WDR62, XPO1, XRCC2, ZBTB12, ZGRF1, ZNF326, ZNF519, ZWILCH
Column: 43018_2022_510_MOESM2_ESM.xlsx-Tab_64_-_Supplementary_Table_7s-Unnamed_9
Caption: activities as general features for BRCA categorization (Extended Data Fig. 8a,b and Supplementary Tables **1f,g**)  Supplementary Tables 1–12

Genes (15): BRAF, CDK1, CDK2, CDK5, CSNK2A2, GSK3B, MAPK1, MAPK10, PAK1, PDK3, PRKACA, PRKCD, PRKCE, PRKCG, PRKDC
Column: 43018_2022_510_MOESM2_ESM.xlsx-Tab_66_-_Supplementary_Table_8a-Supplementary_Table_8_SPHINKS_MK_analysis_of_PG_samples
Caption: activities as general features for BRCA categorization (Extended Data Fig. 8a,b and Supplementary Tables **1f,g**)  Supplementary Tables 1–12

Genes (11): BRAF, CDK5, CSNK2A2, GSK3B, MAPK1, MAPK10, PAK1, PDK3, PRKACA, PRKCE, PRKCG
Column: 43018_2022_510_MOESM2_ESM.xlsx-Tab_67_-_Supplementary_Table_8b-Unnamed_14
Caption: activities as general features for BRCA categorization (Extended Data Fig. 8a,b and Supplementary Tables **1f,g**)  Supplementary Tables 1–12

Genes (18): ATR, AURKB, CDK1, CDK19, CDK2, CDK4, CLK2, MASTL, MELK, PLK1, PRKCD, PRKDC, RIPK2, SIK3, STK10, STK26, TTK, VRK1
Column: 43018_2022_510_MOESM2_ESM.xlsx-Tab_68_-_Supplementary_Table_9a-Supplementary_Table_9_SPHINKS_MK_analysis_of_BRCA_samples
Caption: activities as general features for BRCA categorization (Extended Data Fig. 8a,b and Supplementary Tables **1f,g**)  Supplementary Tables 1–12

Genes (17): ATR, AURKA, CDK1, CDK19, CDK2, CDK4, CHEK1, CHEK2, CLK2, MASTL, MELK, PLK1, PRKDC, RIPK2, STK26, TTK, VRK1
Column: 43018_2022_510_MOESM2_ESM.xlsx-Tab_69_-_Supplementary_Table_9b-Unnamed_14
Caption: activities as general features for BRCA categorization (Extended Data Fig. 8a,b and Supplementary Tables **1f,g**)  Supplementary Tables 1–12

Genes (30): ARAF, AURKB, AXL, BUB1, CDC7, CDK1, CDK2, CDK5, CIT, DAPK1, IKBKE, ITK, JAK2, JAK3, MAP2K3, MAP3K6, MAPKAPK2, PDGFRB, PKN1, PLK1, PRKCB, PRKCD, PRKCI, PRKDC, PRKG1, ROCK2, RPS6KA3, SRPK1, TTK, ZAP70
Column: 43018_2022_510_MOESM2_ESM.xlsx-Tab_70_-_Supplementar_Table_10a-Supplementary_Table_10_SPHINKS_MK_analysis_of_LSCC_samples
Caption: activities as general features for BRCA categorization (Extended Data Fig. 8a,b and Supplementary Tables **1f,g**)  Supplementary Tables 1–12

Genes (21): ARAF, AXL, BTK, DAPK1, HCK, IKBKE, ITK, JAK2, JAK3, LCK, MAP2K3, MAPKAPK2, PDGFRB, PKN1, PRKCB, PRKCD, PRKG1, ROCK2, RPS6KA3, TYK2, ZAP70
Column: 43018_2022_510_MOESM2_ESM.xlsx-Tab_71_-_Supplementar_Table_10b-Supplementary_Table_10_SPHINKS_MK_analysis_of_LSCC_samples
Caption: activities as general features for BRCA categorization (Extended Data Fig. 8a,b and Supplementary Tables **1f,g**)  Supplementary Tables 1–12

Genes (13): AURKA, BUB1, CDC7, CDK1, CDK2, CDK5, CHEK1, CIT, PLK1, PRKCI, PRKDC, SRPK1, TTK
Column: 43018_2022_510_MOESM2_ESM.xlsx-Tab_71_-_Supplementar_Table_10b-Unnamed_14
Caption: activities as general features for BRCA categorization (Extended Data Fig. 8a,b and Supplementary Tables **1f,g**)  Supplementary Tables 1–12

Genes (16): ADAM12, CD4, COL5A1, COX5B, DOK3, ELL, ETV2, FN1, FOSL2, ITGB1, LTBP2, MMP19, NRP1, NRP2, RHOG, TNFAIP3
Column: 43018_2022_510_MOESM2_ESM.xlsx-Tab_73_-_Supplementar_Table_11b-Supplementary_Table_11_Datasets_features_and_performance_of_the_probabilistic_functional_classifier
Caption: activities as general features for BRCA categorization (Extended Data Fig. 8a,b and Supplementary Tables **1f,g**)  Supplementary Tables 1–12

Genes (25): ABCG5, ATP5PB, COX5B, COX6A1, DCST2, EEF1AKMT1, EHD3, ETV2, FLII, FOSL2, FURIN, GAB1, MED28, MESP1, MPZL3, MRPS15, MYH2, NDUFB7, NRP2, ROMO1, S100A11, SACK1F, SELENOW, SUSD6, TMEM256
Column: 43018_2022_510_MOESM2_ESM.xlsx-Tab_73_-_Supplementar_Table_11b-Unnamed_2
Caption: activities as general features for BRCA categorization (Extended Data Fig. 8a,b and Supplementary Tables **1f,g**)  Supplementary Tables 1–12

Genes (24): ADAP1, ATP2B3, CACNG2, CAMK2A, CELF5, CRHBP, DNAJC6, DNM1, FRMPD4, GABRG2, GALNT9, HS3ST4, HTR5A, KIF5A, LRTM2, MYT1L, NEFH, NWD2, PRKCB, SLC35F3, SNCB, SRRM4, STXBP1, SYT5
Column: 43018_2022_510_MOESM2_ESM.xlsx-Tab_73_-_Supplementar_Table_11b-Unnamed_4
Caption: activities as general features for BRCA categorization (Extended Data Fig. 8a,b and Supplementary Tables **1f,g**)  Supplementary Tables 1–12

Genes (37): BRIX1, CALN1, CCNA2, CCNB1, CDCA4, COL5A1, DEPDC1, FBXO5, HCN1, HS6ST3, ICAM1, MAN2B1, MYT1L, NDUFA13, NUP160, OIP5, PLK4, POLE2, PPP2R2C, RIN3, SFT2D3, SLA, SMC4, SNAP25, SNRPG, ST3GAL1, SULT4A1, SYNPR, SYT13, TICRR, TNFRSF1B, TRIP13, TRMT5, ZFP37, ZNF22, ZNF595, ZNF596
Column: 43018_2022_510_MOESM2_ESM.xlsx-Tab_73_-_Supplementar_Table_11b-Unnamed_6
Caption: activities as general features for BRCA categorization (Extended Data Fig. 8a,b and Supplementary Tables **1f,g**)  Supplementary Tables 1–12

Genes (19): ARHGDIB, COL11A1, CPE, GAS7, H4C3, HMGCR, KLHL23, KREMEN1, MAN2A1, MGAT1, OFD1, PHLDB2, PTP4A2, RCAN3, SAA2, SLC16A10, SPSB1, STEAP3, ZHX1
Column: 43018_2022_510_MOESM2_ESM.xlsx-Tab_73_-_Supplementar_Table_11b-Unnamed_9
Caption: activities as general features for BRCA categorization (Extended Data Fig. 8a,b and Supplementary Tables **1f,g**)  Supplementary Tables 1–12

Genes (25): ABCC3, AFDN, BAALC, CA2, CD109, CD163, CD47, CNN3, CPE, CYB5R1, GAS7, GFM2, IFI16, PIP4K2B, PSEN1, RBBP9, SAR1B, SCAND1, SH3PXD2B, SIGLEC10, SMARCA5, SPSB1, STK35, ZFP91, ZNF480
Column: 43018_2022_510_MOESM2_ESM.xlsx-Tab_73_-_Supplementar_Table_11b-Unnamed_11
Caption: activities as general features for BRCA categorization (Extended Data Fig. 8a,b and Supplementary Tables **1f,g**)  Supplementary Tables 1–12

Genes (16): CENPL, CPLX1, CPLX2, DNAJC6, GABRA1, GABRG2, IQSEC3, KIF5A, MYT1L, PHYHIP, SLC17A7, SLC24A2, SNCB, SYNJ2, ZNF480, ZNF488
Column: 43018_2022_510_MOESM2_ESM.xlsx-Tab_73_-_Supplementar_Table_11b-Unnamed_13
Caption: activities as general features for BRCA categorization (Extended Data Fig. 8a,b and Supplementary Tables **1f,g**)  Supplementary Tables 1–12

Genes (18): AFDN, ALOX15B, ARHGDIB, ASPA, CENPL, CHN2, CYP26B1, EZH2, H4C3, IQSEC3, MGAT1, MGMT, RCAN3, SAA2, SMC2, SV2B, ZKSCAN3, ZNF140
Column: 43018_2022_510_MOESM2_ESM.xlsx-Tab_73_-_Supplementar_Table_11b-Unnamed_15
Caption: activities as general features for BRCA categorization (Extended Data Fig. 8a,b and Supplementary Tables **1f,g**)  Supplementary Tables 1–12

Paper: PMC9970878 (part 7 of 7)
